Gene lists read by software from the paper's tables and supplementary files (Rummagene). Names were converted to human gene symbols, whatever the organism studied; row order is not kept.

Genes (7): APP, CYP27A1, CYP46A1, CYP7B1, GAPDH, IL10, IL17A
Column: ijms-23-04370.nxml--Primer
Caption: The primers were designed specifically after retrieving from the NCBI database and detailed in **Table 2**  Primers used in this studyAPPSAACYP27A1CYP7B1CYP46A1RORγtFoxp3IL-17AGM-CSFMIP-3αIL-10IFN-λ2GAPDH

Paper: PMC9028251
